Paper: PMC9012447 (part 1 of 4)
Source: Rummagene, which extracts columns of genes from supplementary tables. Genes are given as human symbols even where the study used another organism, and not in the table's order.

Column: mmc7.xlsx-scTHS_Pseudobulk_LGEA_bulk_RNA-Human_Sorted_LGEA_bulk_RNA
Caption: Table S7. Pseudobulk scTHS-seq and LGEA bulk RNA-seq expression levels, related to Figure 1
Genes (22): NFIB, TBX1, ABCA3, SFTPA1, GRHL2, AGER, CDH1, PDGFRB, ZEB2, PDGFRA, ACTA2, COL6A3, WNT2, PECAM1, ELF3, PDPN, EBF1, DACH1, EPCAM, HOPX, ID3, PTPRC

Column: mmc4.xlsx-Mes_prog_Gene_Overlap-Human_All_Mes_Prog_DA_genes
Caption: DE genes, 6/182 human and 13/499 mouse Mes.Prog DA genes in PMP DE genes (**Table S3**)  Table S3. Overlap of differentially expressed genes for Xie et al. 2018 d0 MP and LGEA E18.5 PMP with Mes.Prog differentially active genes, related to Figures 1B–1C
Genes (163): SOX5, KLF7, ZNF536, ARHGAP15, IRF2, FGFR2, TBC1D5, IFIT3, SOX6, ARRDC3, TENM2, NCOA2, BCAS3, FAM117A, PRKD1, ZNF407, CTNND1, ADAMTSL1, MECOM, EXT1, CCNL1, ZNF462, MYOF, ZBTB16, PEX14, DUSP16, PPARGC1A, PUM2, PPP2R3A, RORA, FOXP1, NTM, VPS13D, RALGAPA2, FOXP2, MID1, HES1, MEF2A, CREB5, KLHL29, SPAG9, SMAD6, LRMDA, ZNF521, BCL6, CYRIA, CAMTA1, FOS, BACH2, WWOX, CTIF, RARB, TNRC6B, MAPKAP1, LPP, PBX3, ZEB2, IGF1R, YPEL5, APBB2, PTPN12, CDC7, CHD2, AKAP6, ROBO1, PER1, EFNA5, TMEFF2, KDM2B, SMARCA2, BNC2, MNT, MSI2, HMG20A, GMDS, ATXN7L1, RUNX1T1, NFIA, RAPGEF2, MEIS1, TCF4, LMO4, HBP1, BCL9, RARA, BAZ2A, ROBO2, JARID2, TRIB1, NFIX, EHBP1, SAMD4A, PRDM16, RUNX2, VMP1, AUTS2, SPRED1, CASZ1, VCL, TGFBR3, JMJD1C, KMT2E, CEP112, CHD9, TOB1, NPAS3, FIGN, PPP1R10, HIVEP2, PBX1, BAHCC1, ZFPM2, RUNX1, ARID5B, ZBTB20, CADM1, NUFIP2, BMAL1, TSC22D1, XPC, ZNF608, ARHGEF12, DACH1, JUN, TPRG1, ATF7IP, NFIB, IRF2BP2, PARD3B, RXRA, BMF, KLF9, MEIS2, MEF2C, ARID1A, FAF1, EPC1, DYRK1A, TSC22D3, ZNF827, NRP2, KAT6B, ELMO1, HFM1, MBNL2, RBMS1, BBX, ADGRL2, RAD51B, GPD2, UBE2D3, SMG6, FOXN3, CPEB4, DIAPH1, CHD7, ZFHX3, TCF12, TLE3, ZNRF3, EP300, MBIP, GLS

Column: mmc4.xlsx-Mes_prog_Gene_Overlap-Human_All_Mes_Prog_vs_d0_MP
Genes (152): KDM2B, XPC, ATF7IP, RXRA, PBX1, VCL, BCAS3, UBE2D3, KMT2E, CYRIA, IFIT3, ZBTB20, PPARGC1A, SPRED1, EXT1, BMAL1, TCF4, SOX5, KLF7, FOXP1, RALGAPA2, NFIX, HIVEP2, MBIP, CADM1, FIGN, TMEFF2, JUN, TBC1D5, IRF2BP2, ATXN7L1, LMO4, KAT6B, MAPKAP1, RUNX1T1, CASZ1, RBMS1, TNRC6B, PPP2R3A, CDC7, ZEB2, ZFPM2, NRP2, IGF1R, NPAS3, ADGRL2, ARHGAP15, CTIF, APBB2, TRIB1, PPP1R10, ARRDC3, PTPN12, ROBO2, ARID1A, GMDS, DIAPH1, BBX, MEIS2, GLS, DACH1, PRDM16, VMP1, MSI2, SOX6, EHBP1, ADAMTSL1, FOS, AKAP6, WWOX, TSC22D3, SMARCA2, PBX3, IRF2, PRKD1, ELMO1, TSC22D1, CCNL1, DUSP16, EP300, FGFR2, RARB, BACH2, MEF2A, FAF1, CEP112, SPAG9, MBNL2, BAZ2A, JARID2, CPEB4, MEF2C, CHD2, ZBTB16, CHD9, TGFBR3, ARHGEF12, JMJD1C, FOXP2, PEX14, BNC2, PER1, MID1, KLHL29, ZFHX3, RUNX2, RARA, FOXN3, CREB5, ARID5B, MECOM, ZNRF3, BMF, TOB1, TLE3, CHD7, SMAD6, MEIS1, BCL9, EPC1, EFNA5, YPEL5, FAM117A, AUTS2, VPS13D, RAPGEF2, MNT, ROBO1, TCF12, KLF9, BCL6, GPD2, BAHCC1, HES1, NFIA, NFIB, PARD3B, NCOA2, RUNX1, LPP, RAD51B, NUFIP2, PUM2, HBP1, NTM, MYOF, CTNND1, RORA, HMG20A, DYRK1A, CAMTA1, SMG6

Column: mmc4.xlsx-Mes_prog_Gene_Overlap-Human_ALL_Mes_Prog_vs_E16_5_PMP
Genes (6): CEP112, DYRK1A, BACH2, CDC7, RUNX1T1, PBX1

Column: mmc5.xlsx-A_D1_Gene_Activity-gene
Caption: See also Figure S3 and **Table S4**  Table S4. D1 and P1 analysis, related to Figures 2, 3, 5, 6, and S3(A) Top differentially active genes for D1 clusters. (B) Top ChromVAR TF activities for D1 clusters. (C) Motif enrichment of regulatory regions linked to marker genes for D1 clusters. (D) Top differentially active genes for P1 clusters. (E) Top ChromVAR TF activities for P1 clusters. (F) Motif enrichment of regulatory regions linked to marker genes for P1 clusters
Genes (435): ZBTB7C, PLD1, CHMP4B, TPD52, CYFIP2, PI4K2B, PLEKHM3, HAS3, MIPEP, MYOM1, LMO7, MBTPS1, MET, ATP8B1, PTPRJ, CP, STK39, ITPR2, GPRC5C, NIBAN1, ITGB6, MVP, PPP1R14D, NAMPT, IRF2, ETS2, ACSL3, CLIC6, BMPR1B, CCN4, BCAS1, TMPRSS2, ZDHHC7, HHLA2, C1GALT1, SCNN1A, WASL, GOLM1, TMEM45B, CAPN2, NEK10, ADAMTSL1, TMC1, RASSF9, RUNX2, SPATA13, LMO3, FAM13A, LRIG3, GRIP1, AK2, PTK2B, ADCY7, POU2F3, CDH1, USP25, B4GALT5, PRDM16, MAL2, ZMYND8, NDRG1, FAM174B, FMO2, BAIAP2L1, ANKRD46, DHCR24, TBC1D14, CSMD1, MYH15, AGR2, NFATC3, EHD4, NYAP2, FEZ2, PRDM15, PRMT8, GRHL1, CTSB, RBBP8, ARHGEF38, STEAP4, WWC1, ZPLD1, SDC1, NDUFV2, LRP6, TRIM71, TXNDC11, RGMA, SLC34A2, ADGRV1, SHROOM3, RUNX1, ALDH3B1, GPRIN2, RNF144B, GSG1, CFTR, HS3ST1, ERRFI1, PLA2G4E, SEL1L3, CPM, PLEKHA7, HNMT, CHL1, LIPH, ELF1, SEMA3C, SH3RF1, KIAA1217, CELSR1, DDAH1, TNS3, GPRC5A, DPP9, KRT7, BORCS5, MGST1, PTPN3, P3H2, YEATS2, RABGAP1L, GSTP1, ANKRD35, SPPL3, RAB11FIP1, LRP5, TTC39C, SCNN1B, CCDC68, TM4SF18, MTHFD2L, AUH, RNF10, ALAS1, UGCG, GDAP1, DDX31, AHR, FGFR2, SCEL, DOCK9, ERI1, SPIDR, CDH26, BZW2, FHIP1A, NCMAP, ROCK1, RBM47, NCEH1, EPB41L4A, RAB27B, SPINK5, RBMS3, TRIO, TSPAN5, ZSWIM7, SH3BGRL2, TOMM20, MICAL2, EHF, MUC15, RIN2, ABCC4, ATP13A4, BARX2, ATP1A1, FBXO42, MYO5C, COG7, LRIG1, RBPMS, LIMD1, SGMS2, ARHGAP25, ADGRG6, ERC2, TCIM, LNX2, ADCY9, AGR3, CADPS2, CDHR3, OSBPL3, LRRFIP1, KCNJ15, SORBS1, VAPA, MLLT3, TG, SHB, CEACAM6, EPB41L4B, NOL4, SFTPB, PPL, NEDD4L, LPCAT1, PRKCD, CYB5A, UMODL1, GCNT2, TMC5, CFAP221, MPZL3, ELF5, SLC45A4, CEMIP2, ARHGAP42, YOD1, HEBP1, RIPOR2, ABHD2, GRM8, SLC2A13, TMEM87A, C6orf141, CABIN1, ARL6IP5, LAD1, PBOV1, RNF133, TEX26, MGRN1, MAST4, FTO, INPP4B, AK8, ACP3, SLC22A3, TANGO6, ACSF2, TBC1D10A, SPRING1, PAPSS2, PRAG1, CCDC57, SPAG1, LPIN2, RBM20, PPP2R2A, ERP27, GNB1L, HS1BP3, HYAL4, CUEDC1, ERN1, PRDM10, AGPAT3, ANTXRL, DAW1, PRKAG2, HSPH1, CD9, ELF3, SRL, SLC25A51, PAK1, TBCE, TKT, WWTR1, CHKA, SLC60A1, ATP2C2, GALNT2, MME, HECW2, RB1CC1, PIBF1, FBXO34, CA8, MR1, HPCAL1, CXCL13, GLIS3, KALRN, SMIM20, ABI3BP, APLP2, KLHDC8A, ARHGEF18, NCOA2, ANXA2, ZFAND1, UMAD1, PTP4A1, MPP7, CTSC, EFHC1, RREB1, HORMAD2, CUBN, FREM2, GAREM1, RAI14, SMURF1, MAGI3, PPP2R5E, CDKAL1, ACSS1, CCSER2, DNAJC5B, STK17B, ESRP2, CLIC5, CCNYL1, MTMR12, CACNB4, NCALD, CD47, EDN2, USP3, ANK3, RIPK4, HERC3, ECHDC1, ENKUR, ARHGEF28, GLCCI1, PPP4R1, GRAMD2A, GTPBP4, SSPN, BMP3, DSP, CRACDL, RAB31, EEPD1, AFDN, KLF5, CAPN8, CDK19, ABCD3, SH3TC2, FNIP2, TRIM2, CXADR, SHOC1, CCL20, PDXK, BCAS4, ATP10B, RASEF, SPINK4, GRHL2, MCCC1, CATSPERB, MYO16, TBCD, ST18, UXS1, HOPX, LYN, EFEMP1, FZD5, NDUFAF6, SEMA4B, ARMC9, NHSL3, CCDC6, ZC3H7A, DNM2, FAM169A, SLC37A1, TMPRSS7, GTF2IRD1, EMC2, ADGRF5, NAA35, CHN1, PGCKA1, SEZ6L2, OCLN, SLC39A11, GALE, SPINT1, ADH7, CCNY, CFAP299, EPS8, CCDC88C, USP13, GDF15, LAMA3, SRI, BMPR1A, CAPN13, HEATR5A, SLC1A2, SDC4, WWC3, FLNB, SYBU, RNF145, ZC3H12A, TFCP2L1, MBP, MUC4, EPAS1, AOPEP, ANXA3, ARSJ, CRTAC1, SMARCA4, MAP3K13, SLC6A6, RIMS1, SLC9A8, DLG2, RBSN, PLEKHG1, CCDC192, PTPRK, SESTD1, SHANK2, SNX25, MLPH, GSAP, MTMR3, TSPAN13, PARD6B, ZNF341, DNAJC17, RERE, SHISA6, PTP4A2, PDLIM1, SPIRE1, C3orf52, PPP1R14C, MBIP, TENM4, ALCAM

Column: mmc5.xlsx-A_D1_Gene_Activity-gene_1
Genes (473): ARHGEF28, IGF1R, ERBB4, AKR1C3, ANGPTL2, ARHGEF38, ATP13A4, CYB5A, TKT, GPX8, AFF1, RNF130, FAAH, ARL4A, ROCK1, CLMN, PLCH1, MARCKS, DNAJC12, PTK2B, AHR, USP2, PRMT8, TUSC3, HOMER1, CDON, EYA1, MLPH, SRI, ELF1, ADGRV1, SPATA18, TMPRSS2, CPNE8, LYPD6B, MPDZ, STK24, SLC7A11, SGMS2, RBM47, FAT1, STAM2, EFHC1, CUEDC1, WDFY2, GALNT3, MLLT3, GRAMD2B, FOXK1, HYAL4, HEATR5A, ABAT, CHST12, RIN2, MARF1, SOX2, SH2D4A, EPB41L4B, CD47, EFNA5, ABCA13, CEP164, BZW2, AMN1, FCHSD2, RAD51B, MFSD6, CA8, DNAH11, TTLL6, CD6, SOCS6, OXR1, PRICKLE2, SPAG17, CDC42SE2, SERINC2, NAA35, C8B, PRAG1, SLC60A1, NR6A1, RAB20, FBXL2, CLCN4, TMEM219, CXXC1, OCLN, KRT19, MYBPC1, MCM3, CMTM7, ABCC4, RBM20, CHMP2B, NHSL3, SMPD3, CPNE4, DUSP10, NRXN1, RAB31, GPRC5C, TBC1D14, SPATA2, NBEAL1, PLA2G4A, UGCG, SYK, AP4S1, FRY, MIPOL1, TSPAN13, RASSF9, INPP4B, ARHGEF18, SESN1, ARHGAP42, PRDM11, FOXA1, GNA14, CCDC6, ZNF3, RGS17, RARB, HHLA2, SHROOM4, SMAD2, GSG1, LTA4H, FAM120AOS, HS1BP3, EEPD1, MBP, PSD3, SPATA13, SLX4IP, UBC, EFNB2, TTC13, AUH, PAPSS2, GLIPR2, CPM, PAPSS1, PIK3CB, EVA1C, JAZF1, PIK3C2G, KCNRG, RALGAPA2, PTPN14, SMYD3, ADCY2, PCDH7, MPP7, PIGM, LMO3, ATP10B, ENKUR, KPNA7, CELF1, ARHGAP19, ZPBP, NRXN3, MVP, LRRC1, GTF2I, RREB1, EHF, NBAS, ANXA2, EEA1, AGR3, HAS3, STK17B, GPRC5A, MGST1, SLC7A6, CFAP45, PRRC2B, ESYT2, B4GALNT3, LPIN1, GTPBP8, ALCAM, NIBAN1, ECT2L, COQ8A, MUC15, CRISPLD1, SRFBP1, GTF2IRD1, ZNF493, RAB4A, STMND1, SLC16A5, FHIP1A, KCNJ16, NCALD, TMC1, ATP6V1H, TRIM14, DHX57, GOLM1, CCDC88C, LRIG1, ZNF507, ZNF341, MET, SYBU, ELF5, CDKAL1, EXOC4, PIK3AP1, GLIS3, TMC5, DHCR24, DAPK1, ANXA4, GAREM1, ALDH1A1, ATP9A, GRHL2, ANKRD46, CELSR1, BMP3, NDUFAF6, CP, CDHR3, ZNF552, PLAC8, VPS37B, ERP27, USP25, RUFY3, GAPVD1, B4GALT5, CLIC5, NYAP2, SUPT3H, SIK3, INTS7, FAM107B, NT5DC3, LITAF, SLC22A23, AGR2, TBCD, SCHIP1, TBC1D8, XYLT1, UMODL1, MYO10, RMI1, SEMA3C, FLNB, TRIO, FLYWCH1, KIAA1217, PCSK6, GNAQ, ANK3, FMO2, PLEKHA7, PGAP4, C3orf52, SLITRK6, DMRTA1, TNFSF8, SPOPL, ARHGAP32, NAV2, PRR14L, PTP4A1, NFX1, LRP2, TMEM45B, ADCY9, RUNX2, COL19A1, DYM, OSBPL6, PAQR8, S1PR4, TMEM245, STK39, GPR156, SPECC1, KCNE3, MCU, NOL4, CHKA, ART4, SPINK1, FBXO42, PBOV1, CCDC190, PTPN3, UBE2J1, MYO1D, TMEM109, BCAS1, SMYD2, GUSB, TAB2, CLIC6, TMEM156, RASEF, OCA2, TREM1, CDC42BPA, CD55, OSBPL3, TBC1D9, MCF2L, KRT7, MAPKAPK3, RIPK4, FAM174B, PLCL1, MIPEP, LIPH, CXCL17, TOP2B, NAMPT, HIPK1, NAALADL2, ANO3, SLCO3A1, ABCD3, CSMD1, VAPA, RHEB, VKORC1L1, SYNJ1, PALMD, MCF2L2, UMAD1, DCTN1, PGCKA1, SLC37A1, RCOR1, RHPN2, PELI2, PARD6B, PDE4D, PDGFC, WWTR1, CD2AP, LRIG3, TRAFD1, RCN1, CATSPERB, NFE2L2, TPM3, TPD52, ATXN7L1, RNF144B, SLC39A11, BAIAP2L1, LRRFIP1, ENPP4, RIPOR2, CDC14A, TNFRSF21, PLOD2, FCMR, EMC2, GIPR, ELF3, TSPAN12, KRT80, TMPRSS7, TBL1XR1, VWA3B, SEMA4B, CLDN4, ANKMY2, MYORG, MRPS31, TNFAIP8, TMEM123, SH3RF1, CTNNAL1, SPINK5, CDH1, C6orf141, VIPR1, ST18, NEK10, UNC13B, ARMC9, ASB4, C12orf76, COA1, PLD1, TPH2, SMURF1, PPL, RP1, TMEM255A, MACROD2, ADGRF1, LYPD6, KCNT2, PHF3, SHROOM2, BMPR1B, FNIP2, CARM1, ATXN10, SH3BGRL2, EXD2, TRAM2, CAST, TMTC2, STK33, EPS8, PHLPP1, RNF115, TRIM2, MAP3K13, BARX2, SLC11A2, ZKSCAN1, ASL, ERC1, SLC2A13, TTC39C, MCPH1, STRBP, HNMT, SPMIP6, ZFAND1, ADGRF5, ENOX1, DOCK8, RGS22, SNX25, NCEH1, FAM216B, PPP2R2A, ATP8B1, SESTD1, CFTR, NCOA7, OSBPL10, ETV6, SPSB1, ACVR1, NEDD4L, CADPS2, C6orf132, PPP4R1, TANGO6, GCNT1, FMN2, FOXN3, FAM241A, CHD6, LMTK2, PLA2G4E, CD9, SMIM31, RB1CC1, NCOA2, FABP6, ZPLD1, MTFR1, CATSPERE, DCAF6, USP3, ARMC2

Column: mmc5.xlsx-A_D1_Gene_Activity-gene_2
Genes (208): NCKAP5L, MYOM1, ARPIN-AP3S2, ETS2, REV3L, CXCL3, MUC1, UNC13B, GPM6A, SLCO3A1, LAMA3, MEIS2, NKAIN3, TBC1D2, NRXN1, SOX6, PTP4A2, IRX3, PACSIN3, OSGIN2, LAYN, PLXNA1, AMOTL2, RPIA, RBFOX1, ALCAM, EDN1, SLC34A2, TRIM71, PCDH9, GATA6, PCDH17, CCR4, SDC1, FRAS1, CDKN1B, TNFSF8, GRB14, BMS1, SLC38A8, CASZ1, FNBP1L, PAWR, ZNF407, FAM169A, PPP2R3A, ANKRD29, H3-3B, PEX5L, USP3, WEE1, EFEMP1, GJA1, EIF3H, KLHL32, ZPLD1, BANK1, TTC33, RAB11FIP5, WNT3A, MAP2, NUP160, NDRG1, TLE4, PIP5K1B, UBALD2, ERAP1, FAXC, AGRN, JPT2, IPO11, KCNJ16, CLDN9, ACTN4, PTPRF, NET1, SLX4IP, WWC2, EPCAM, AQP2, SH3KBP1, PTH1R, TDRD10, TMEM63B, WASF3, NLK, LPIN2, SLC4A10, SLC45A4, DCAF12, CEP170B, PDGFA, TIAL1, AKR1A1, ST6GAL1, SLC2A14, PHACTR1, STAT3, ULBP3, SESTD1, ITPRID2, ZFC3H1, CNTN6, TBC1D14, OTOS, NAV2, EHF, MDGA2, USP25, KCNG4, ALG9, KLF9, POU2AF1, RPL11, SPPL3, CPNE8, FILIP1L, PAX6, MBIP, ZKSCAN1, TRIQK, CRTAC1, GLCCI1, TMEM80, DDX52, FZD2, GRHL2, USP39, GLB1, RIPOR2, NRXN3, LMO3, RAB11FIP1, SLC37A1, C1GALT1C1, TMPRSS6, LIPC, TRDMT1, PLS3, PTPN21, DOCK11, HERC1, PTPRJ, ITGB6, P3H2, SYNE4, RPL24, GPD2, SHANK2, EXPH5, CASK, CLDN18, SLC38A11, RNF144B, NDNF, PLEKHG1, CAVIN2, ARID5B, GTF2IRD1, NR6A1, LMO4, SFTPB, PLAAT2, USP24, DDX47, FZD5, PXDNL, NBN, ACADM, PATJ, FURIN, IQCJ-SCHIP1, SEL1L3, KCNH8, RBM47, AGPAT3, FAM120A, PDE1A, NECTIN4, DNM3, RTKN2, ROR1, AP1S3, B4GALNT3, U2AF2, DEAF1, HBP1, GABBR2, PDE7A, ATP13A4, CLIC5, COMMD3-BMI1, GPR132, SMAD2, PAFAH1B1, SLC7A8, NUP210L, ITGA3, PIM2, FIGN, TENT5A, CPSF6, AHNAK2, NCKAP5, CPM, TMEM150A, PHRF1, TANGO6

Column: mmc5.xlsx-A_D1_Gene_Activity-gene_3
Genes (499): PTPN21, PHACTR1, PSKH1, BAIAP2, SMARCA4, MGRN1, CCDC6, SDC1, TRIM71, USP13, LIMCH1, PLLP, SLC12A8, PIP5K1B, PTPRJ, B4GALNT3, EGFR, CHCHD6, LGALS3, CDH1, CUX1, TMEM63C, BCL10, APOLD1, SDC4, RNF10, PPP1R14C, YPEL2, PTPN14, IYD, SLC7A8, SESTD1, CYSTM1, DOCK5, GPRC5A, C1orf116, HSD17B6, RREB1, LRRFIP1, HERC3, DHCR24, LAD1, GSG1, DAGLA, SMURF1, FAM174B, TMPRSS7, ATP2C2, ZC3H12D, ATP10B, DENND3, PRKCZ, SPAAR, FBXL2, DPYSL2, OTOS, PIBF1, PPFIBP1, AHR, TMC1, PRKCD, GPC5, ZPLD1, ENKUR, ANTXRL, PTPRE, KCNJ16, AGR2, LMTK2, KRT8, VAPA, GTPBP4, PALLD, MYRF, HNMT, AKAP9, CAV2, ANKRD6, SFTPB, ARHGAP5, HPCAL1, ELF3, SPPL3, RABGEF1, RNF8, BCAS4, MYOM1, DIXDC1, CCNYL1, HIBCH, PLA2G4E, RB1CC1, ITLN2, OSGIN1, ADCY9, TASOR2, TES, CXADR, STAT4, RNF144B, CCDC12, C6orf58, PGCKA1, MACROH2A1, BRF1, CD47, ABLIM1, RHOF, DNAJB9, F3, XPO4, AOPEP, SLC39A8, PRAG1, ANXA3, HHLA2, UTRN, RTKN2, RIPOR3, GRAMD1A, CFTR, PPFIBP2, SHROOM3, SEMA4B, N4BP1, ADAMTSL1, FILIP1L, AP3D1, SYNE2, MAP2, SH3TC2, MAL2, FBXO34, NFRKB, GRK5, PLS3, KRT7, ATP11B, SLCO3A1, TKT, PAWR, SPNS3, TACC2, NYAP2, ROR1, EPB41L4A, MBTPS1, PXDNL, CCNY, SLC37A1, CD9, PRDM5, AGPAT3, MICAL2, CRTAC1, ME3, TPM4, SPATS2L, CAPN13, ENTREP1, EFHC1, MYOF, EDN3, TUBGCP3, JADE1, JPT2, GNAQ, FNDC3B, NCOR2, POU2F3, LMO7, ST18, MYORG, ITGBL1, DTD2, MFHAS1, ABCD3, APBB2, SLC19A3, P3H2, SCEL, MX1, PARN, MBP, PTPRM, TTC39C, CD55, FGD3, LIPC, NCMAP, SLC35F4, F11R, EVA1A, EFEMP1, PDXK, MYH9, PLXNB2, SGMS2, WNT3A, LAMC1, APLP2, PI4K2B, OLFM3, ACP3, UBTD1, DAW1, ANKRD11, PTPN1, PHLDB2, CGNL1, NCOA7, CAVIN2, PPP2R2A, CLDN18, MYO1B, ADAM10, ATP1A1, CACNA2D2, AFDN, PRR5L, SPRING1, PACSIN2, PHTF2, MPP7, PRDM15, SLC6A6, ALDOB, FAM167A, DRC11, PFKFB2, OTUD7B, TMEM120B, FILIP1, NDNF, SUSD6, KLF5, NFATC3, TBC1D14, RAPGEF5, PIAS1, ANXA2, GCNT2, SNX25, PTPN3, UBL3, NHSL3, ANKRD29, MRPL55, SIK2, ACKR3, FREM2, TSPAN13, TMPRSS2, ATP10A, TRAF2, TBC1D2, USP40, SPOPL, YPEL5, GCOM1, MLLT3, ANXA4, ZDHHC7, PDGFA, PLEKHM3, FZD5, HDGFL1, SEL1L3, E2F1, ESRP2, SYDE2, PTP4A1, MBIP, RAB11FIP1, QKI, CLDN23, EEF1AKMT1, AGR3, TNS3, TEAD1, GMPR, KLF6, PALM2AKAP2, SLC34A2, CARM1, ALDH3A2, KPNA3, SH3RF1, TTC13, GRAMD2A, ACSF2, PGM1, RAB27B, AK8, EDN1, FOXK2, PXN, OCLN, TM4SF4, SIPA1L1, ARMC9, TMC5, DTHD1, GDF15, PATJ, EMP2, ABCA1, RAI14, ASAP2, UXS1, DTNB, KIF13B, FAM13A, TEX2, MYO5C, SLC45A4, MMS19, GRHL2, NAA20, CFAP251, ST6GAL1, SLC38A11, CHMP4B, GPRIN2, ZBTB7C, ATP11A, LYN, TMEM50B, USP25, VPS37B, RASEF, ADGRV1, PPP4R1, ANKS1A, HYAL4, ABCC3, NAV2, CELSR1, PLEKHG1, PDE8B, RDX, RAB31, SULT2B1, SH3KBP1, FRAS1, PAPSS2, SEMA3A, CFLAR, KRT86, CLDN4, MPRIP, SVIL, TMCC1, MAP3K13, ADD3, ALG9, NUP93, RBM47, LTBP3, ARHGEF26, UBAP1, ALDH3B1, RIN2, AP1S3, COBLL1, WWC1, BDNF, S1PR4, FARP1, FAM107B, WWC2, GTF2IRD1, SEMA4D, HEBP1, GATA6, CCN4, GSAP, CYP4B1, SPNS2, ERGIC1, UBAP2, DNAJC5B, POLR1A, ITGB6, CAV1, BZW2, RASSF5, RASSF8, MYO6, MTCH1, UNC13B, RBPMS, ARSJ, CTNNBIP1, ASPG, CLIC5, TNK2, CLNK, SH2D4A, ACSS1, CIT, IGFBP7, PFDN1, CCNJL, RDH14, RIPK4, SEMA5A, NUMB, GDAP1, DAPK2, GJA1, LIMD1, SLAIN1, PRDM10, MUC4, ZC3H12C, ESYT3, PARD6B, ARL8B, ERRFI1, SLC7A6, RABGAP1L, AP1G1, DDX47, MREG, FBP1, AKR1C3, MYO5B, PGAP4, ESRP1, KLC1, CAPN2, C3orf52, KLRG2, ADK, HOPX, TEKT5, MBNL1, GABBR2, CGN, WWTR1, BANK1, TRIO, CPM, NDST1, TJP2, CRACDL, MET, DPP9, DYM, MYH15, MTHFD2L, ZSWIM7, SERTM1, ATP13A4, GPM6A, ARHGEF18, LAMA3, RFTN1, FAM110C, CDK5RAP2, SSR2, TMEM45B, ABHD2, WASL, STK24, ZNF407, DLG2, KANK1, FGFR2, ALCAM, TNIP3, TNS1, DUSP16, CAB39, RASL11B, LIPH, KCNJ15, ATP8A1, MYO16, C1orf198, NEDD9, NDRG1, MAGI3, BMPR1A, DNM2, PPL, LRRC1, WNT7A, SHANK2, HOMER1, HNF1B, FABP6, TXNDC11, NEDD4L, RNF115, LMTK3, SEMA3E, CCDC68

Column: mmc5.xlsx-A_D1_Gene_Activity-gene_4
Genes (438): NCOR2, ARHGEF26, DENND3, RIPK4, WWTR1, ANXA3, IQCJ-SCHIP1, CXADR, USP6NL, ABHD2, PRKCZ, P3H2, DAGLA, TMEM132D, AK2, PRDM16, MYORG, AK8, EFEMP1, AP1S3, BANK1, CD47, OLFM3, GPRIN2, RIN2, TMC5, CCNYL1, N4BP1, RASL11B, FABP6, SHROOM3, PXN, LAD1, MYO5C, NHSL3, ANKS1A, TMPRSS2, GTF2IRD1, SLC39A8, DRC11, USP13, WASL, SLC7A6, HINT3, DNAJC5B, GATA6, SH3GL3, MET, PDLIM5, FARP1, RABGAP1L, ZC3H12C, FZD5, CDON, MRTFB, PLEKHG1, ERRFI1, TEX2, SYTL3, PLEKHA7, PIAS1, RHOF, C6orf132, ENKUR, RAI14, DAPK2, NEDD4L, DOCK5, FGD3, ESRP1, PGM1, MPRIP, ASAP2, OSGIN1, SLC7A8, SESN1, PTPRM, LPCAT1, SYDE2, CLDN23, TMEM87A, LRRC1, SPPL3, WWC2, ZNF407, RAB11FIP1, QKI, SLC37A1, NHSL1, CCDC68, RNF10, DHCR24, SPIDR, FOXK2, APBB2, COBL, SSR2, LMTK2, TBC1D9, ADAMTSL1, PRKCD, SEMA5A, CIT, MBIP, ATP11B, KRT8, RNF8, ROR1, FRAS1, GCFC2, GPRC5A, TEKT5, CUX1, RFT1, RDX, RABGEF1, ABCD3, GRAMD2A, CAV1, EDN1, LPIN2, NCOA7, RFTN1, ABLIM1, FILIP1L, TBC1D14, SLCO3A1, TANGO6, BZW2, TTC13, KCNJ15, F11R, ERI1, SUSD6, SDC4, RNF144B, MTURN, CNST, ITGB6, AGR2, LARGE1, MACROH2A1, ST18, USP25, POLR1A, KCNJ16, PRDM10, MPP7, TSPAN15, SAXO4, GSTP1, GSAP, CPNE8, EPB41L4A, SPNS2, UBAP1, UGT2A3, SHANK2, PRDM15, SCNN1A, NDNF, PLEKHM3, LMO7, GJA1, CAV2, SVIL, CLDN18, ENTREP1, JPT2, TSPAN13, MREG, ACSS1, PGAP4, ARL8B, EMP2, TMPRSS6, MMS19, RASEF, HNF1B, MYRF, PIP5K1B, STK24, CRACDL, ACSF2, XBP1, TMEM45B, ALCAM, EDN3, FMN2, CTNNBIP1, KLRG2, PLXNB2, ANK3, ADCY9, ALDH3B1, ATP11A, ADGRV1, PTPRF, BMPR1A, WWC1, ZNF236, PATJ, CD9, MBTPS1, SH3RF1, PRDM5, ACP3, UNC13B, MFHAS1, PRAG1, ANKRD6, SEMA4D, PARN, RAB31, PTPRK, DPP9, FAM107B, MAGI3, LAMA3, SCNN1B, TKT, HERC3, PDXK, ACOX3, STK39, MAST4, GSG1, RTKN2, LIMCH1, AGPAT3, SLC22A3, SEMA3A, ITGBL1, MBP, PPP4R1, UXS1, MTHFD2L, BAIAP2, KIAA1328, USP12, BCR, CHMP4B, DDX47, HNMT, ABCC9, TTC39C, B4GALNT3, MAP2, TNS3, SLC45A4, TDRD9, ELF3, MAP3K13, CLDN4, ITLN2, PTPN1, TJP2, MYH9, GRK5, CSGALNACT1, FNIP2, UTRN, BDNF, RREB1, PALM2AKAP2, ITPRID2, KRT86, TBC1D2, AKR1C3, CFTR, SEL1L3, ST6GAL1, PXDNL, FREM2, TMPRSS7, ATP2C2, CAPN13, HOPX, PTPN21, PHLDB2, SDC1, AOPEP, C3orf52, FAM167A, LGALS3, ERGIC1, TMEM50B, CGNL1, AGR3, EFNB2, NFATC3, CYP4B1, HPCAL1, NYAP2, ALDH3A2, FAM174B, AKAP13, HK1, CLNK, CCNJL, CAPN2, CCDC6, TEAD1, NMNAT2, AFF1, ALDOB, LDHB, DTNB, TUBGCP3, ARMC9, SNX18, ATP1A1, SLC38A11, ADAM10, ATP13A4, MYO6, PHACTR1, TXNDC11, PPP1R14C, AKAP7, AP3D1, HAS3, SLC22A23, RDH14, LYN, CABLES1, PAWR, SLC12A8, TMEM63B, TACC2, FAM13A, CHCHD6, NEDD9, GCNT2, PSMA6, ZBTB7C, RAB27B, KLC1, TMEM63C, RALGDS, BRF1, TMCC1, KRT7, SEMA3E, GRHL2, ADCY7, ABHD17C, BCAS4, CYSTM1, SPOPL, NAV2, CPM, PSKH1, ANKRD29, DSP, AHR, ZDHHC7, OCLN, EPB41L4B, KANK1, PTPN3, HSD17B6, ANXA4, PLS3, SH3TC2, ESRP2, HIBCH, RIPOR2, MX1, ASPG, CD55, ZNF710, ATP8A1, TRAF2, ZNF486, PAPSS2, USP40, PDE8B, POU2F3, PRR5L, VAPA, CCDC12, APLP2, PI4K2B, PTPN14, FBXO34, CRTAC1, STAT4, WNT3A, PPP2R2A, TBCD, TRIM71, COBLL1, FILIP1, PRKAG2, ANTXRL, SYNE2, NCMAP, RAPGEF5, KIAA0513, TASOR2, SFTPB, PTP4A1, LIPC, ANKRD11, PTPRJ, PDGFA, SGMS2, NDST1, LIPH, COG7, SNX25, ZPLD1, PLA2G4E, SEMA4B, CACNA2D2, PDLIM1, CELSR1, TRIO, PARD6B, FER1L5, GCOM1, PACSIN2, RBPMS, PTPRE, CNNM4, EVA1A, RBM47, HEBP1, CDH1, UBTD1, SEMA6D, OSBPL3, SORBS1, CTNND2, AFDN, GDAP1, CLIC5

Column: mmc5.xlsx-A_D1_Gene_Activity-gene_5
Genes (374): UBTD1, MUC1, EFEMP1, RASSF5, KRT19, RABGEF1, SCTR, TEKT5, ESRP1, ZNF385B, ATP13A4, ARHGAP5, TACC2, BAIAP2, CXADR, SSR2, CRACDL, PLA2G4E, EDN1, ABHD2, MYH9, KRTCAP2, PLS3, CLDN18, PAPSS2, LDHB, SLC38A11, TPD52, AKR1C3, ALDH3B1, ANKRD11, HHLA2, SRI, CHMP4B, DGKD, ZC3H12C, SYTL3, NUP93, TBCD, RDH14, KRT8, MET, CCDC68, NAV2, PNKD, SFTPB, SRP68, HSPB8, SYNE2, ASPSCR1, TMC5, RIPOR2, LIMD1, STK39, KPNA3, PPFIBP2, PTPRE, WASL, TBC1D14, TDRD9, DMBT1, SLC45A4, RHOBTB2, DAPK2, CRTAC1, AGR3, SPIDR, CAB39, BANK1, RAB27B, PPP4R1, MYH14, CCN4, CELSR1, YEATS2, TEAD1, RAB31, LMTK2, TMPRSS2, ATP11A, NDRG1, ARHGAP29, DNAH9, LIPC, BMPR1A, TMEM245, TMC1, KIAA0513, GPC5, ATP2C2, FNIP2, BTBD9, ELF3, ACSF2, RIPOR3, MYH15, PPFIBP1, GPRIN2, SHANK2, CYSTM1, HECW2, AOPEP, CFTR, DTNB, CAPN2, RTKN2, FOXJ3, PTPN1, SPINK5, PI4K2B, CCNYL1, ERRFI1, LIPH, FBXL2, SLC34A2, SPPL3, TBC1D10A, NCOA7, SDC1, LRRFIP1, MYO5B, UNC13B, TMBIM1, PFKFB2, HNF1B, SLC37A1, TNS3, CAV1, GDAP1, TSPAN13, TREM1, TNS1, MYOM1, CCND3, RREB1, C3orf52, EPB41L1, FBXO34, UXS1, GATA6, GSG1, USP13, STK24, CAV2, NMNAT2, RASEF, PLEKHA5, BZW2, HEBP1, CCDC57, ACP3, CTIF, ANKRD29, PARD6B, DNAJB9, DUSP16, PPP1R14C, CABIN1, DNAJC5B, PTPRF, PDGFC, FILIP1, CENPT, GCNT2, DPP9, WDR11, ZBTB7C, TMCC1, ABLIM1, LRRC1, PTPRJ, CAPN13, ST6GAL1, RNASE1, PACSIN2, DGLUCY, CLDN23, P3H2, PLCH1, DMD, LGALS3, SH2D4A, MAGI3, HNMT, MYOF, MICAL2, USP40, ADGRV1, ADAMTSL1, KCNJ15, ABCC9, CPM, MAP3K13, WWC2, CCDC192, SLC60A1, BRF1, CIPC, PRDM16, RAB11FIP1, RIN2, VAPA, SLC7A6, SCNN1B, PSKH1, EVA1A, STK17B, SPRY1, MBTPS1, MMS19, SGMS2, ERN1, CDH1, DNM2, PDXK, SDC4, SEL1L3, FAM13A, PRAG1, CEMIP2, ARMC9, SUSD6, SIPA1L1, HAS3, NYAP2, TNFSF8, KLF5, BIRC3, NHSL1, ABCC4, SH3RF1, RDX, TMEM45B, TRIM71, C1orf116, GTF2IRD1, ADK, FARP1, DLG2, AGPAT3, PTPN3, ARHGEF18, TJP2, TTC39B, LGMN, FZD5, GSAP, PARN, BCR, ALCAM, AK8, HEATR5A, KCNC3, POLR1A, FGFR2, ANTXRL, MYO6, RBM47, NCOR2, ATP1A1, BDNF, ELAPOR2, PRDM10, GOLM1, AKAP13, SLC4A4, CABLES1, RNF145, OSBPL3, WWTR1, HYAL4, SHROOM3, TSPAN15, HIBCH, EHD2, RBPMS, CGN, RNF144B, CACNA2D2, PAWR, MFHAS1, BCAS4, CCDC88B, CCDC6, RIPK4, MLPH, RBM20, MOB3B, CD47, SNX25, ENKUR, BRI3, CD9, MYO5C, TMEM50B, NCMAP, PLEKHG1, DDAH1, DENND3, GTPBP4, SVIL, SEMA5A, ASPG, ATP11B, MARK2, CCNJL, PTP4A1, KANK1, ZFAND1, SLC7A8, ESRP2, LAD1, AP1S3, PDGFA, PHACTR1, FREM2, SCNN1A, AHR, PTPRM, CYP4B1, ALDH3A2, LAMA3, CCDC93, NDNF, KPNA7, PLEKHM3, SLC39A8, DDX47, NFATC3, KRT7, TANGO6, BAIAP2L1, WDR33, EGFR, LMO7, RFTN1, ZNF486, MTHFD2L, ROR1, NEDD4L, TUBGCP3, FBXO42, TKT, GRHL2, SLC38A1, DPY19L4, MUC4, MPRIP, PRDM5, AGR2, LRRN4, EMP2, PIP5K1B, TINAGL1, USP49, GPRC5A, ZDHHC7, RAI14, PPP2R5E, SH3BGRL2, LYN, SMURF1, HK2, COBLL1, TMEFF2, WWC1, CD55, AFDN, RABGAP1L, GALNT5, USP12, UBAP1, FAM174B, MPP7

Column: mmc5.xlsx-A_D1_Gene_Activity-gene_6
Genes (409): C6, SLC34A2, SPPL3, WNT3A, EMC2, PACSIN2, PTPRE, TANGO6, BANK1, PIBF1, PTPN1, DPP9, HSD17B6, FLVCR2, TRIM2, WIF1, PPP2R5A, PGCKA1, GSG1, TMEM63B, PPP1R14C, ARL8B, SRI, SYNE2, IFT80, ADGRF1, WWC2, SPNS3, PARD6B, HOPX, KPNA3, BRF1, ENKUR, DLG2, DENND3, KANK1, DGLUCY, NPC1, PPP2R5E, EHF, LMTK2, NFATC3, KLHDC8A, LMO3, NSMCE2, DUSP16, RHOBTB2, RNF19A, WDR89, IMPA2, SGMS2, GPRC5A, TEAD1, NHSL1, MFHAS1, PTPN3, RBPMS, TENT5B, ZNRF3, RNF19B, CABLES1, CAPN2, EPHA2, NOL4, FNIP2, ETV5, PLEKHA5, SHC3, PTPRM, CFAP221, SNX5, PTK2B, DCLK1, BRI3, RASSF5, USP12, GPRC5C, CCDC146, CCN4, BAIAP2, MFSD2A, PFKFB2, SESTD1, C1orf116, CRTAC1, RGMA, CCL28, DCBLD2, SEL1L3, PLA2G4B, KRT15, CCDC6, PNKD, AHCYL1, DNAJB9, BCL10, ITSN2, PDSS2, RBM47, TJP2, GALNT2, LGMN, NCOA7, SPIDR, SFTPB, BZW2, ZNF710, EFNB2, SCTR, PSMA6, SLC19A3, TBCD, RNF133, CARM1, MMP7, TMPRSS2, ENC1, HNMT, SLC37A1, AOPEP, ANXA2, GSTP1, SLC7A2, KLF5, LAD1, SLC45A4, RAB27A, BMP3, RAI14, OSGIN1, P3H2, USP25, GDAP1, RASEF, MERTK, LRRC20, HPCAL1, FDFT1, PDXK, CNGB1, CDK19, MPP7, ZPLD1, ERRFI1, ZNF385B, EPB41L4A, AGR2, EPB41L4B, CACNA2D2, TPD52, MBTPS1, EPAS1, HHLA2, VKORC1L1, STAT4, C1GALT1, SPNS2, MUC4, ABCC9, SMARCA4, WDR33, PTP4A1, SPRY1, RS1, STEAP4, ZMYND8, COL22A1, WDR11, ADCY9, POLR1A, NPC2, NHSL3, MGST1, TRIM71, CNPY1, PI4K2B, RUFY3, MYH9, RDH14, ZDHHC7, CEMIP2, PRKAG2, PLCH1, NDUFAF6, RREB1, RABGEF1, MLPH, FAM110C, MTURN, SDC4, PBOV1, MYO6, CADPS2, SLC9A1, ZSWIM7, AK2, NCMAP, SLC6A6, RNF10, ENTPD6, ABCD3, IKZF3, ETS2, CHKA, ASPSCR1, GPRIN2, CCNJL, CD55, DGKG, NIM1K, HYAL4, LIMD1, GRHL2, LPCAT1, KCNJ15, SH3TC2, MBIP, PDGFA, ZFAND1, SNX30, ARHGEF18, SNX25, CD9, SCNN1A, UMODL1, UBC, PXMP4, TMC1, FILIP1, DDAH1, RBBP8, S100A11, SLC11A2, HAS3, GTF2IRD1, SLC39A8, FNBP1L, TTC39B, MTHFD2L, ERBB2, DNAJC5B, NECTIN2, PLA2G4E, ENTREP1, RELL1, RAB11FIP1, ARL5B, GSAP, GTPBP4, BIRC3, LMTK3, CAPN13, PRDM15, TMEM163, ATP11A, CRACDL, LGALS3, TSPAN13, RAP1GAP, ELF3, LMO7, RAB31, ESRP2, PSD4, CHD2, RIPOR2, NEDD4L, PLEKHM3, CAPN8, EXPH5, ADCY7, IGF2R, FGD3, SLC22A3, ATP2C2, MICU2, SYTL3, ANTXRL, SLC2A13, CLIC6, SLC1A2, TFCP2L1, SPAG9, MICAL2, ELF5, FREM2, OSBPL3, FBXW8, YAP1, WWC1, LPIN2, FGFR2, ARMC9, USP3, PLLP, MYH15, BRAF, SLC7A6, WWC3, FCHSD2, DNM2, HNF1B, ATP13A4, AGR3, PRKCH, EFEMP1, STK39, DMD, UNC13B, CCNYL1, AHR, TMEM87A, CYB5A, ITGB6, SDC1, CFTR, USP13, ABCC4, ACSF2, BFSP1, EHD4, LRRFIP1, BORCS5, GATA6, CCL20, ATP8A1, PAWR, CXADR, HEATR5A, PEBP4, DAW1, EVL, CXCL17, PBRM1, ACADL, RBM20, RALGDS, S1PR4, SCEL, ABHD2, CDH1, ALCAM, CPM, APLP2, LRP6, MARK2, AGPAT3, GPC5, HSPH1, FAM174B, GUSB, KRT19, SH3RF1, CCDC57, EBAG9, MTUS1, RTN4, TMEM125, BAIAP2L1, CEBPA, VAPA, ZNF486, TMC5, VEPH1, PTCD3, CCN1, ABO, NDRG1, PPP4R1, TMEM245, FOXK2, RHOF, RNF145, GDF15, TNRC18, TRAF2, WASL, SLAIN1, RIPK4, ACSS1, CCDC88C, ZNRF2, B4GALT5, CSMD1, TBC1D14, ATP10B, DHCR24, ABCA4, ARHGEF38, LNX2, SCNN1B, CD47, UXS1, SHH, FBXO34, ATP1A1, C3, OXR1, INTS7, FZD5, CHMP4B, CCDC192, TKT, ERN1, ANKRD29, KIAA1217, MAP3K13, TEKT5, EML4
